Paper: PMC8718521
Gene lists read by software from the paper's tables and supplementary files (Rummagene). Names were converted to human gene symbols, whatever the organism studied; row order is not kept.

Column: 41598_2021_4326_MOESM2_ESM.txt--Unnamed_7
Caption: are shown in Fig. 2. The details of DEGs are summarized in Supplementary File **S2**  Supplementary Information 2
Genes (282): ABCA8, ADAM19, ADGB, ADH6, AGBL2, AK7, AKAP14, ANKFN1, ANKRD45, ANKUB1, APELA, APOBEC4, ARMC3, ARX, ATG9B, ATP12A, ATP1A1, BPIFA1, BTG4, C10orf67, C11orf16, C11orf97, C1orf87, C22orf23, C7orf57, CABCOCO1, CACNG6, CALCRL, CAPN9, CAPNS2, CAPS2, CAPSL, CATSPERD, CCDC170, CCDC181, CCDC33, CCDC78, CCDC81, CCDC89, CCL2, CCL20, CCZ1, CD177, CDHR3, CDKL2, CERS3, CFAP107, CFAP126, CFAP161, CFAP206, CFAP210, CFAP221, CFAP276, CFAP299, CFAP300, CFAP43, CFAP45, CFAP47, CFAP52, CFAP53, CFAP54, CFAP90, CFAP95, CFAP96, CIMAP1B, CIMAP3, CIMIP1, CIMIP2B, CLXN, COL28A1, CPA3, CPA4, CTXN1, DAW1, DCDC1, DCDC2, DEUP1, DLEC1, DMBT1, DNAAF1, DNAAF3, DNAAF4, DNAAF6, DNAH10, DNAH12, DNAH2, DNAH5, DNAH6, DNAH7, DNAH9, DNAI1, DNAI2, DNAI3, DNAI4, DNAI7, DNAJB13, DNALI1, DNER, DNMBP, DPYS, DRC1, DRC10, DRC2, DRC3, DRC9, DSC3, DSG3, DTHD1, DYDC1, DYDC2, DYNLRB2, DYNLT5, EFCAB10, EFCAB12, EFHB, EGR3, EID2B, EML1, ENAM, ENKUR, ENPP3, ERICH3, ERMN, FABP6, FAM216B, FAM229B, FAM81B, FBXO15, FDCSP, FGF14, FHAD1, FILIP1, FMN2, FOSL1, FOXJ1, FSD1L, GABRB3, GDA, GIPC2, GNA14, GREM1, GSTA3, GZMB, HBEGF, HHLA2, HOATZ, HS6ST2, IFT56, IL19, IL5RA, IQUB, ISM1, KBTBD12, KCNE1, KCNJ16, KIF6, KLHL32, KLHL6, KRABD1, KRT13, KRT6A, LRRC10B, LRRC18, LRRC23, LRRC34, LRRC43, LRRC46, LRRC71, LRRC73, LRRIQ3, LRTOMT, MAP1A, MAP3K19, MAP6, MDH1B, MEIG1, MLF1, MMP28, MNS1, MORN5, MRLN, MS4A8, MYCBPAP, NDP, NEK10, NME5, NPTX2, ODAD1, ODAD2, ODAD3, ODAD4, OXTR, P3H2, PACRG, PCYT1B, PIERCE1, PIH1D2, PLEKHB1, PPIL6, PPP1R9A, PRF1, PRR18, PRUNE2, PTHLH, PZP, RAB36, RAB3B, RBM24, REEP1, RGS22, RHCG, RHOU, RIBC1, RIBC2, RIIAD1, RIPOR2, ROPN1L, RPRML, RSPH1, RSPH4A, RSPH9, RYR3, S100A8, SALL1, SAXO2, SCGB2A2, SEC14L3, SLC13A2, SLC13A3, SLC22A16, SLC22A4, SLC23A1, SLC6A13, SLC7A5, SLCO1B3, SMTNL2, SNTN, SPA17, SPAG17, SPAG6, SPATA17, SPATA4, SPATS1, SPEF1, SPEF2, SPMIP6, SRD5A2, SSUH2, STOML3, TAGLN3, TCP11, TEKT1, TEKT2, TEKT3, TEX26, TFAP2B, TGM2, THSD7A, TIMP4, TMEM190, TMEM200C, TMEM232, TMPRSS3, TPPP3, TSNAXIP1, TSPAN2, TTC16, TTC29, TTLL9, TUBA4B, UBXN10, UCHL1, VWA3B, WDR38, WDR49, WFDC6, ZBBX, ZC2HC1C, ZFR2, ZMYND10, ZMYND12, ZNF474
